Gene lists read by software from the paper's tables and supplementary files (Rummagene). Names were converted to human gene symbols, whatever the organism studied; row order is not kept.

Genes (8): NFIA, ABTB3, DYRK2, TDRD12, LOXHD1, HIVEP3, CMTM4, SLC17A8
Column: 41598_2020_Article_67170.nxml--Gene_symbol
Caption: Both H3K9 and H3K56 are known physiological substrates of SIRT6**2**  List of the top 10 genes showing increase in H3K9 acetylation after DAC treatmentAC007991.3BTBD11CMTM4DYRK2HIVEP3LOXHD1NFIARNU6-488PSLC17A8TDRD12

Paper: PMC7316973
